Paper: PMC4655963
Gene lists read by software from the paper's tables and supplementary files (Rummagene). Names were converted to human gene symbols, whatever the organism studied; row order is not kept.

Column: ott-8-3407.nxml--Gene_names
Caption: prognostic value. Five prognostic genes were common among the three data sets (Figure 3; **Table 1**)  Five common prognostic genesP-valueFUT8IRF4LCP2TLE1TNFRSF9
Genes (6): FUT8, IRF4, LCP2, OCA2, TLE1, TNFRSF9
